Source: Rummagene, which extracts columns of genes from supplementary tables. Genes are given as human symbols even where the study used another organism, and not in the table's order.

Genes (6): C7 C6 C4A C5 C3 C2
Column: materials-17-03614.nxml-Table_3-NO

Paper: PMC11278811
